Paper: PMC11809367
Gene lists read by software from the paper's tables and supplementary files (Rummagene). Names were converted to human gene symbols, whatever the organism studied; row order is not kept.

Column: ADVS-12-2403040-s001.docx-2-Symbol
Genes (5): COL1A1, LOX, STAU2, YAP1, ZYX

Column: ADVS-12-2403040-s002.xlsx-Table_S5-Gene
Genes (1045): A2M, AACS, AAR2, AARS1, AASDHPPT, ABCE1, ABCF2, ABCF3, ABHD12, ABHD14B, ABI1, ACAD9, ACAT1, ACBD3, ACLY, ACOT2, ACOT7, ACOT9, ACSF3, ACSL3, ACSL4, ACSL6, ACTA1, ACTA2, ACTB, ACTBL2, ACTG1, ACTL6A, ACTN1, ACTN3, ACTN4, ACTR1A, ACTR1B, ACTR2, ACTR3, ADD1, ADGRG1, ADK, ADRM1, ADSL, ADSS2, AFG2A, AGFG1, AGK, AGPS, AHCY, AHNAK, AHSA1, AIDA, AIFM1, AIMP1, AIP, AK4, AKAP10, AKR1A1, AKR1B1, ALB, ALDH18A1, ALDH3A2, ALDH3B1, ALDOA, ALG1, ALG2, ALYREF, AMY1A, ANAPC7, ANP32B, ANXA1, ANXA2, AP2A1, AP3M1, AP3M2, AP5Z1, APBB1, APMAP, APOA1, ARCN1, ARFGAP1, ARG1, ARHGAP1, ARHGAP17, ARHGEF2, ARIH1, ARMC6, ARMCX3, ARPC1A, ARPC1B, ASCC1, ASNS, ATAD3B, ATG3, ATIC, ATL2, ATL3, ATP5F1A, ATP5F1B, ATP5F1C, ATP6V1A, ATP6V1H, ATXN10, B3GAT3, BABAM1, BECN1, BIN3, BLMH, BRIX1, BUB3, BYSL, C17orf75, C1orf35, C3, C8orf33, CAD, CALR, CAMK2B, CAMK2G, CAMKMT, CANX, CAPNS1, CAPRIN1, CARM1, CASP14, CASP7, CAT, CAVIN1, CBR1, CCDC175, CCDC22, CCDC47, CCDC59, CCDC86, CCNB2, CCT2, CCT5, CCT6A, CCT8, CD2BP2, CDC16, CDC20, CDC23, CDC27, CDC37, CDC42EP1, CDC73, CDK2, CDK5, CDK6, CDK7, CENPV, CEP170, CEP250, CEP55, CERS5, CFL1, CHCHD3, CHDH, CHST14, CHTOP, CIAO1, CIAO3, CKAP4, CLIC1, CLIC4, CLP1, CLPX, CLTA, CLTB, CLTC, CMSS1, CNDP2, CNN2, CNN3, CNP, COASY, COG4, COG5, COLGALT1, COLGALT2, COPA, COPB1, COPE, COPG1, COPS3, COPS4, COPS6, CORO1B, CPNE1, CPSF6, CPSF7, CRAT, CS, CSE1L, CSNK1A1, CSNK2A1, CSNK2A2, CSNK2B, CSTA, CSTF1, CTBP1, CTNND1, CTPS1, CTSD, CYC1, CYFIP2, CYP51A1, DAGLB, DARS1, DBN1, DBNL, DCAF7, DCD, DCPH1, DCTN4, DCUN1D1, DDOST, DDX1, DDX19B, DDX21, DDX3X, DDX5, DDX52, DDX54, DDX56, DDX6, DECR1, DEK, DERA, DGKK, DHCR24, DHCR7, DHX9, DIRAS2, DKC1, DLD, DMD, DNAH8, DNAJA1, DNAJA2, DNAJA4, DNAJB1, DNAJB11, DNAJB12, DNAJB6, DNAJC3, DNAJC7, DNAJC9, DNM1L, DNM2, DPM1, DPYSL2, DRG2, DSC1, DSG1, DSG2, DSP, DTYMK, DYNC1H1, DYNC1I2, DYNC1LI1, DYNC1LI2, EARS2, EBNA1BP2, ECHDC1, ECHS1, EDC3, EDC4, EEF1A2, EEF1B2, EEF1D, EEF1G, EEF2, EEFSEC, EFHD2, EHD1, EHD2, EHD4, EIF2A, EIF2AK2, EIF2B2, EIF2B3, EIF2B4, EIF2S1, EIF2S2, EIF2S3, EIF3CL, EIF3D, EIF3E, EIF3F, EIF3G, EIF3H, EIF3I, EIF3L, EIF4A3, EIF5, EIF6, EIPR1, ELAVL1, ELP3, EMD, ENO1, ENO3, EPB41L2, EPHA2, EPRS1, ERAL1, ERF, ERGIC1, ERGIC3, ERLIN1, ERLIN2, ESYT2, ETF1, ETFA, ETFB, EXOC1, EXOC7, EXOSC3, EXOSC4, EXOSC6, F13B, FABP5, FAF2, FAM111A, FAM120A, FARP1, FARSA, FARSB, FASN, FBL, FBLIM1, FDXR, FEN1, FER, FH, FHL1, FHL3, FKBP4, FKBP5, FKBP9, FLG, FLG2, FLII, FLNA, FLNB, FLOT1, FMR1, FSCN1, FXR1, G3BP1, G3BP2, GALK1, GAPDH, GAPVD1, GAR1, GARS1, GATAD2A, GC, GCLM, GCN1, GDF15, GDI1, GET3, GET4, GFPT1, GGCT, GLRX3, GLUD1, GMPPA, GMPS, GNA13, GNAI2, GNAS, GNB1, GNB2, GNL3, GNL3L, GOPC, GORASP2, GOT2, GPI, GPS1, GRAMD1C, GRSF1, GSPT2, GSTK1, GTF3C5, GTPBP10, GTPBP6, H1-10, H1-3, H3-3B, H4C11, HADHA, HADHB, HAL, HAT1, HAUS4, HAUS8, HDAC1, HDAC2, HDAC3, HDHD5, HGH1, HGS, HLA-A, HMBS, HNRNPA0, HNRNPA1, HNRNPA2B1, HNRNPA3, HNRNPD, HNRNPDL, HNRNPF, HNRNPH1, HNRNPH2, HNRNPH3, HNRNPK, HNRNPM, HNRNPU, HP, HPF1, HRNR, HSD17B12, HSDL2, HSP90AA1, HSP90AB1, HSP90B1, HSPA1B, HSPA5, HSPA8, HSPA9, HSPB1, HSPD1, HSPE1-MOB4, HSPH1, HTATIP2, IDH2, IDH3A, IDH3B, IDH3G, IGF2BP2, IGF2BP3, IGL, IKBKG, ILF2, ILK, IMMT, IMPDH2, INF2, INTS11, IPO5, IRS2, ISY1, ITPRIP, IVD, JUP, KARS1, KEAP1, KIF23, KLC4, KLHL34, KNOP1, KPLCE, KPNA1, KPNA2, KPNA3, KPNA4, KPRP, KRT1, KRT10, KRT13, KRT14, KRT15, KRT16, KRT17, KRT19, KRT2, KRT27, KRT4, KRT5, KRT6A, KRT6B, KRT7, KRT73, KRT75, KRT77, KRT78, KRT8, KRT80, KRT9, L3HYPDH, LAD1, LAMP1, LAP3, LASP1, LDHA, LDHB, LGALS7, LIMS4, LMNA, LPCAT1, LRBA, LRPPRC, LRRC47, LRRC59, LRRFIP1, LTF, LTV1, LUC7L2, LUC7L3, LYPLAL1, MACROD1, MAP1B, MAP2K1, MAP2K2, MAP2K4, MAP4, MAP7D1, MAPK1, MAPK3, MAPKAPK2, MAPRE1, MAPRE2, MARK1, MAST4, MAT2A, MATR3, MBNL1, MCCC2, MCM3, MCM4, MCM6, MCM7, MDH2, MDN1, METAP1, MFN2, MIPEP, MITF, MLEC, MLKL, MMS19, MOCS3, MRE11, MRI1, MRPL16, MRPL38, MRPS2, MRPS22, MRPS27, MRPS5, MRPS7, MRTO4, MSTO1, MTA2, MTCH1, MTMR6, MTX1, MYBBP1A, MYH1, MYH10, MYH2, MYH4, MYH9, MYL1, MYL11, MYL4, MYL6, NAA10, NAE1, NAMPT, NANS, NAP1L1, NAP1L4, NARS1, NASP, NCAPG, NCBP1, NCLN, NDUFA10, NDUFS3, NDUFV1, NEDD4, NEK6, NELFB, NFKB2, NIBAN2, NIFK, NLE1, NMD3, NME7, NOC4L, NOL7, NOLC1, NOM1, NONO, NOP58, NPLOC4, NPM1, NR2F1, NR2F2, NT5C3B, NUBP2, NUCLEOLIN, NUDC, NUDCD1, NUF2, NUMB, NUP205, NUP85, OLA1, ORC5, ORM2, OXCT1, OXSR1, P4HA1, P4HB, PA2G4, PABPC1, PABPC4, PACSIN2, PAFAH1B1, PAFAH1B3, PAK4, PAPSS1, PARD6B, PARVA, PATL1, PBK, PC, PCBP1, PCBP3, PCCA, PCCB, PCK2, PCMT1, PCNA, PCYT2, PDCD10, PDE12, PDIA3, PDIA4, PDIA6, PDLIM1, PDLIM7, PDPK1, PDXDC1, PDXK, PEPD, PES1, PEX11B, PEX16, PFKL, PFKP, PGAM1, PGAM5, PGD, PGK1, PGLS, PGM1, PGM3, PHB1, PHB2, PHGDH, PIGT, PKM, PKP1, PLEC, PLRG1, PLS3, PMM2, PMPCB, PODXL, POF1B, POFUT1, POLDIP2, POLR1E, PON2, POR, POTEE, POTEI, PPAN-P2RY11, PPCS, PPFIBP1, PPIL4, PPM1F, PPP1CA, PPP1CB, PPP1CC, PRC1, PRDX2, PRDX6, PRIM1, PRIM2, PRKAA1, PRKAR1A, PRKCD, PRKDC, PRKRA, PRMT1, PRMT3, PRPF19, PRPF31, PSMA1, PSMA7, PSMA8, PSMC3, PSMC4, PSMC6, PSMD10, PSMD11, PSMD12, PSMD13, PSMD14, PSMD2, PSMD3, PSMD4, PSMD6, PSMD8, PSMD9, PTBP1, PTBP3, PTCD3, PTEN, PTGES3L-AARSD1, PTPMT1, PTPN1, PTPN6, PUF60, PUM1, PUM3, PURA, PURB, PWP1, PXN, PYCR1, PYCR2, PYCR3, PYGM, QPCTL, RACGAP1, RACK1, RAE1, RAF1, RALY, RAN, RANBP1, RANGAP1, RARS1, RARS2, RAVER1, RBBP4, RBBP7, RBFOX1, RBL1, RBM14, RBM17, RBM7, RBMS2, RBMX, RCN1, RDH11, RDH14, RECQL, RELA, REPIN1, RETSAT, REXO4, RFC2, RFC3, RFC4, RIC8A, RIN1, RIOK3, RIPK4, RNPEP, RNPS1, RPA1, RPL10, RPL10A, RPL13, RPL13A, RPL14, RPL15, RPL17-C18orf32, RPL18, RPL19, RPL23, RPL24, RPL27A, RPL28, RPL29, RPL3, RPL32, RPL34, RPL37A, RPL7, RPL7A, RPL8, RPN1, RPRD1B, RPS11, RPS2, RPS3, RPS3A, RPS4X, RPS6, RPS6KA3, RPS6KA4, RPS6KA6, RPS6KB1, RPS8, RPS9, RPSA, RRP1, RRP15, RRP8, RSL1D1, RTCB, RTF2, RTKN, RTN4, RTRAF, RUFY1, RUFY2, RUVBL1, RUVBL2, S100A6, S100A8, SAC3D1, SACM1L, SAE1, SAMHD1, SBSN, SCRN1, SDCBP, SDF4, SDSL, SEC13, SEC23A, SEC61A1, SEC62, SENP3, SEPTIN10, SEPTIN11, SEPTIN2, SEPTIN7, SEPTIN8, SEPTIN9, SERBP1, SERPINA1, SERPINB12, SERPINB3, SERPINB4, SERPINB6, SERPINC1, SERPINH1, SET, SF3A1, SF3A2, SFN, SFXN1, SGPL1, SH2D4A, SH3GL1, SH3GLB2, SHMT2, SLC25A1, SLC25A22, SLC25A3, SLC25A5, SLC27A4, SLC29A1, SLC35F6, SMAD3, SMARCE1, SMN1, SMS, SMYD3, SMYD5, SNRNP40, SNRPA1, SNRPB, SNTB1, SNTB2, SNW1, SNX27, SNX33, SNX6, SNX9, SORD, SPATS2L, SPC24, SPC25, SPINT2, SPRR2D, SPTLC1, SPTLC2, SQSTM1, SRF, SRP68, SRPRA, SRPRB, SRSF1, SRSF3, SRSF5, SRSF7, SRSF8, SRSF9, SSB, SSR1, ST13, STAU2, STEAP3, STK17A, STK26, STK39, STRAP, STXBP2, SUCLA2, SUCLG1, SUCLG2, SULT1A4, SWAP70, TAMM41, TAOK2, TARDBP, TBC1D15, TBC1D4, TBC1D5, TBCB, TBL1XR1, TCP1, TECR, TF, TFPI2, TGM2, THRAP3, TIGAR, TIMM44, TIMM50, TKT, TLN1, TMEM209, TMEM214, TMEM33, TMPO, TMX3, TNFAIP2, TNNT1, TOMM70, TOR1A, TOR1AIP2, TOR1B, TOR4A, TPI1, TPM1, TPM2, TPM3, TRAP1, TRIM25, TRIM56, TRIP13, TRIP6, TRPM2, TRUB1, TSFM, TSLIG3A, TSLIG3B, TSSC4, TTC4, TTLL12, TUBA1A, TUBA1C, TUBA3E, TUBA4A, TUBB, TUBB2B, TUBB3, TUBB4B, TUBB6, TUBB8, TUBG1, TUBGCP2, TUFM, TUSC3, TWF1, TWF2, TXN, TXNDC5, TXNDC9, TXNRD1, U2AF1, U2AF2, UAP1, UBAP2L, UBE3C, UBLCP1, UBXN2A, UCHL5, UCK1, UGDH, UMPS, UQCRC1, UQCRC2, USP39, UTP18, VAPA, VARS1, VASP, VAT1, VDAC2, VDAC3, VPS18, VPS26A, VPS33A, VPS33B, VPS4A, VPS4B, VRK1, WDR5, WDR55, WDR91, WRNIP1, XPO1, XRCC5, XRCC6, YARS1, YARS2, YBX1, YBX3, YKT6, YME1L1, YTHDF2, YWHAB, YWHAQ, YWHAZ, ZC3HAV1, ZFP91, ZFPL1, ZNF30, ZNF622, ZNF732, ZRANB2, ZYX
